Paper: PMC7131892 (part 69 of 222)
Gene lists read by software from the paper's tables and supplementary files (Rummagene). Names were converted to human gene symbols, whatever the organism studied; row order is not kept.

Column: NIHMS1554664-supplement-Sup_DataSet_5.xlsx-GO_PD-Unnamed_206
Caption: top of the list by performing an incremental enrichment analysis (Methods, see Supplementary Data 4–**5**)  Supplementary Data 5 Gene ontologies of brain disorder risk genes based on cMAGMA
Genes (7): ABR, ARHGAP24, ARNT, COL13A1, CTBP2, MYD88, VAV3

Column: NIHMS1554664-supplement-Sup_DataSet_5.xlsx-GO_PD-Unnamed_207
Caption: top of the list by performing an incremental enrichment analysis (Methods, see Supplementary Data 4–**5**)  Supplementary Data 5 Gene ontologies of brain disorder risk genes based on cMAGMA
Genes (6): ARHGAP35, CENPS, DOCK2, DPP4, HES6, SCARB2

Column: NIHMS1554664-supplement-Sup_DataSet_5.xlsx-GO_PD-Unnamed_208
Caption: top of the list by performing an incremental enrichment analysis (Methods, see Supplementary Data 4–**5**)  Supplementary Data 5 Gene ontologies of brain disorder risk genes based on cMAGMA
Genes (7): CTNND1, KALRN, MYBPC3, PARVG, PROP1, TLR10, TMF1

Column: NIHMS1554664-supplement-Sup_DataSet_5.xlsx-GO_PD-Unnamed_209
Caption: top of the list by performing an incremental enrichment analysis (Methods, see Supplementary Data 4–**5**)  Supplementary Data 5 Gene ontologies of brain disorder risk genes based on cMAGMA
Genes (7): ARHGAP32, CDC42BPB, GIT2, NFKBIZ, RALGDS, SMAD2, TLR1

Column: NIHMS1554664-supplement-Sup_DataSet_5.xlsx-GO_PD-Unnamed_210
Caption: top of the list by performing an incremental enrichment analysis (Methods, see Supplementary Data 4–**5**)  Supplementary Data 5 Gene ontologies of brain disorder risk genes based on cMAGMA
Genes (7): AGAP2, GJE1, GPSM1, IQGAP1, NR1I2, NUPR1, TLR6

Column: NIHMS1554664-supplement-Sup_DataSet_5.xlsx-GO_PD-Unnamed_211
Caption: top of the list by performing an incremental enrichment analysis (Methods, see Supplementary Data 4–**5**)  Supplementary Data 5 Gene ontologies of brain disorder risk genes based on cMAGMA
Genes (7): BMPR2, HTR2B, IL20RB, MTDH, RACGAP1, TGFB1I1, ZNF683

Column: NIHMS1554664-supplement-Sup_DataSet_5.xlsx-GO_PD-Unnamed_212
Caption: top of the list by performing an incremental enrichment analysis (Methods, see Supplementary Data 4–**5**)  Supplementary Data 5 Gene ontologies of brain disorder risk genes based on cMAGMA
Genes (7): ARMC5, DNAJB2, FOXC2, HRAS, LAT, TBC1D24, ZEB1

Column: NIHMS1554664-supplement-Sup_DataSet_5.xlsx-GO_PD-Unnamed_213
Caption: top of the list by performing an incremental enrichment analysis (Methods, see Supplementary Data 4–**5**)  Supplementary Data 5 Gene ontologies of brain disorder risk genes based on cMAGMA
Genes (7): ANKRD1, CAB39, CDH13, CLDN9, DNAJB4, POLE, TRAF6

Column: NIHMS1554664-supplement-Sup_DataSet_5.xlsx-GO_PD-Unnamed_214
Caption: top of the list by performing an incremental enrichment analysis (Methods, see Supplementary Data 4–**5**)  Supplementary Data 5 Gene ontologies of brain disorder risk genes based on cMAGMA
Genes (7): C1QTNF5, CDC42EP3, PPRC1, PTPN2, RPS2, SUZ12, TBC1D4

Column: NIHMS1554664-supplement-Sup_DataSet_5.xlsx-GO_PD-Unnamed_215
Caption: top of the list by performing an incremental enrichment analysis (Methods, see Supplementary Data 4–**5**)  Supplementary Data 5 Gene ontologies of brain disorder risk genes based on cMAGMA
Genes (7): CLDN25, H1-8, NPAT, PDPK1, PLXNB1, SPRY2, YES1

Column: NIHMS1554664-supplement-Sup_DataSet_5.xlsx-GO_PD-Unnamed_216
Caption: top of the list by performing an incremental enrichment analysis (Methods, see Supplementary Data 4–**5**)  Supplementary Data 5 Gene ontologies of brain disorder risk genes based on cMAGMA
Genes (7): ARID5B, CLTC, DBNL, MUC20, PCDHGA12, PER1, STXBP5

Column: NIHMS1554664-supplement-Sup_DataSet_5.xlsx-GO_PD-Unnamed_217
Caption: top of the list by performing an incremental enrichment analysis (Methods, see Supplementary Data 4–**5**)  Supplementary Data 5 Gene ontologies of brain disorder risk genes based on cMAGMA
Genes (6): GATA2, GRB7, PAWR, SAP18, TAGAP, TANK

Column: NIHMS1554664-supplement-Sup_DataSet_5.xlsx-GO_PD-Unnamed_218
Caption: top of the list by performing an incremental enrichment analysis (Methods, see Supplementary Data 4–**5**)  Supplementary Data 5 Gene ontologies of brain disorder risk genes based on cMAGMA
Genes (6): ABI1, CD19, DLC1, RPS11, THRB, TSHZ1

Column: NIHMS1554664-supplement-Sup_DataSet_5.xlsx-GO_PD-Unnamed_219
Caption: top of the list by performing an incremental enrichment analysis (Methods, see Supplementary Data 4–**5**)  Supplementary Data 5 Gene ontologies of brain disorder risk genes based on cMAGMA
Genes (6): ALDH1A1, DNAJC1, GRB2, POLR2A, POU4F2, RPL13A

Column: NIHMS1554664-supplement-Sup_DataSet_5.xlsx-GO_PD-Unnamed_220
Caption: top of the list by performing an incremental enrichment analysis (Methods, see Supplementary Data 4–**5**)  Supplementary Data 5 Gene ontologies of brain disorder risk genes based on cMAGMA
Genes (6): BEND6, DAB2IP, EPHA2, GAPVD1, SATB1, UBE2N

Column: NIHMS1554664-supplement-Sup_DataSet_5.xlsx-GO_PD-Unnamed_221
Caption: top of the list by performing an incremental enrichment analysis (Methods, see Supplementary Data 4–**5**)  Supplementary Data 5 Gene ontologies of brain disorder risk genes based on cMAGMA
Genes (6): ARHGAP12, FCER1A, GARNL3, HSPG2, MTA1, PTPN14

Column: NIHMS1554664-supplement-Sup_DataSet_5.xlsx-GO_PD-Unnamed_222
Caption: top of the list by performing an incremental enrichment analysis (Methods, see Supplementary Data 4–**5**)  Supplementary Data 5 Gene ontologies of brain disorder risk genes based on cMAGMA
Genes (6): H3C13, PLAA, RPS8, TADA1, TBK1, TSC1

Column: NIHMS1554664-supplement-Sup_DataSet_5.xlsx-GO_PD-Unnamed_223
Caption: top of the list by performing an incremental enrichment analysis (Methods, see Supplementary Data 4–**5**)  Supplementary Data 5 Gene ontologies of brain disorder risk genes based on cMAGMA
Genes (6): ACTG1, ARHGAP42, CLPS, HSF1, JMY, MTF2

Column: NIHMS1554664-supplement-Sup_DataSet_5.xlsx-GO_PD-Unnamed_224
Caption: top of the list by performing an incremental enrichment analysis (Methods, see Supplementary Data 4–**5**)  Supplementary Data 5 Gene ontologies of brain disorder risk genes based on cMAGMA
Genes (6): ARRB1, CDYL, DCAF6, NUPR2, SFTPA2, SGSM1

Column: NIHMS1554664-supplement-Sup_DataSet_5.xlsx-GO_PD-Unnamed_225
Caption: top of the list by performing an incremental enrichment analysis (Methods, see Supplementary Data 4–**5**)  Supplementary Data 5 Gene ontologies of brain disorder risk genes based on cMAGMA
Genes (6): ARHGAP20, L3MBTL1, MUC1, PRUNE1, TBC1D21, UBP1

Column: NIHMS1554664-supplement-Sup_DataSet_5.xlsx-GO_PD-Unnamed_226
Caption: top of the list by performing an incremental enrichment analysis (Methods, see Supplementary Data 4–**5**)  Supplementary Data 5 Gene ontologies of brain disorder risk genes based on cMAGMA
Genes (6): CASP1, IRF7, MORF4L1, PIP5K1A, TBC1D2B, WNT3A

Column: NIHMS1554664-supplement-Sup_DataSet_5.xlsx-GO_PD-Unnamed_227
Caption: top of the list by performing an incremental enrichment analysis (Methods, see Supplementary Data 4–**5**)  Supplementary Data 5 Gene ontologies of brain disorder risk genes based on cMAGMA
Genes (6): CD300LF, MMS19, RPLP1, RXRA, S100A7, TBC1D16

Column: NIHMS1554664-supplement-Sup_DataSet_5.xlsx-GO_PD-Unnamed_228
Caption: top of the list by performing an incremental enrichment analysis (Methods, see Supplementary Data 4–**5**)  Supplementary Data 5 Gene ontologies of brain disorder risk genes based on cMAGMA
Genes (6): ARF1, CDC42EP5, LILRB4, PREB, RNF20, SIRT7

Column: NIHMS1554664-supplement-Sup_DataSet_5.xlsx-GO_PD-Unnamed_229
Caption: top of the list by performing an incremental enrichment analysis (Methods, see Supplementary Data 4–**5**)  Supplementary Data 5 Gene ontologies of brain disorder risk genes based on cMAGMA
Genes (6): CARD9, GUCA1C, H3-5, PPARGC1B, RAB4A, RHOB

Column: NIHMS1554664-supplement-Sup_DataSet_5.xlsx-GO_PD-Unnamed_230
Caption: top of the list by performing an incremental enrichment analysis (Methods, see Supplementary Data 4–**5**)  Supplementary Data 5 Gene ontologies of brain disorder risk genes based on cMAGMA
Genes (6): DNAJC7, FBLN7, MED7, NOC2L, PARP16, TREML4

Column: NIHMS1554664-supplement-Sup_DataSet_5.xlsx-GO_PD-Unnamed_231
Caption: top of the list by performing an incremental enrichment analysis (Methods, see Supplementary Data 4–**5**)  Supplementary Data 5 Gene ontologies of brain disorder risk genes based on cMAGMA
Genes (6): ARHGAP24, AXIN2, GRIP1, HMGB1, LIMD1, SUPT5H

Column: NIHMS1554664-supplement-Sup_DataSet_5.xlsx-GO_PD-Unnamed_232
Caption: top of the list by performing an incremental enrichment analysis (Methods, see Supplementary Data 4–**5**)  Supplementary Data 5 Gene ontologies of brain disorder risk genes based on cMAGMA
Genes (6): FAM13A, NCOR2, PAX5, PHLDB2, RGS14, USP16

Column: NIHMS1554664-supplement-Sup_DataSet_5.xlsx-GO_PD-Unnamed_233
Caption: top of the list by performing an incremental enrichment analysis (Methods, see Supplementary Data 4–**5**)  Supplementary Data 5 Gene ontologies of brain disorder risk genes based on cMAGMA
Genes (6): ADA, EGF, HDAC2, LPP, SFR1, TBC1D10B

Column: NIHMS1554664-supplement-Sup_DataSet_5.xlsx-GO_PD-Unnamed_234
Caption: top of the list by performing an incremental enrichment analysis (Methods, see Supplementary Data 4–**5**)  Supplementary Data 5 Gene ontologies of brain disorder risk genes based on cMAGMA
Genes (6): ELK4, GPS1, RGS3, RPS3A, SLC39A10, TCF4

Column: NIHMS1554664-supplement-Sup_DataSet_5.xlsx-GO_PD-Unnamed_235
Caption: top of the list by performing an incremental enrichment analysis (Methods, see Supplementary Data 4–**5**)  Supplementary Data 5 Gene ontologies of brain disorder risk genes based on cMAGMA
Genes (6): ARHGAP26, C5AR1, CTBP1, GIT2, TOR1AIP2, ZNF431

Column: NIHMS1554664-supplement-Sup_DataSet_5.xlsx-GO_PD-Unnamed_236
Caption: top of the list by performing an incremental enrichment analysis (Methods, see Supplementary Data 4–**5**)  Supplementary Data 5 Gene ontologies of brain disorder risk genes based on cMAGMA
Genes (6): ARHGAP35, G3BP1, GRTP1, MCMBP, PLCG2, RALGAPB

Column: NIHMS1554664-supplement-Sup_DataSet_5.xlsx-GO_PD-Unnamed_237
Caption: top of the list by performing an incremental enrichment analysis (Methods, see Supplementary Data 4–**5**)  Supplementary Data 5 Gene ontologies of brain disorder risk genes based on cMAGMA
Genes (6): BNIP2, CLEC4C, GNA12, HES5, RASA4B, RRP1B

Column: NIHMS1554664-supplement-Sup_DataSet_5.xlsx-GO_PD-Unnamed_238
Caption: top of the list by performing an incremental enrichment analysis (Methods, see Supplementary Data 4–**5**)  Supplementary Data 5 Gene ontologies of brain disorder risk genes based on cMAGMA
Genes (6): AIRE, CALM1, EGFR, IQGAP1, NCOA6, RGS19

Column: NIHMS1554664-supplement-Sup_DataSet_5.xlsx-GO_PD-Unnamed_239
Caption: top of the list by performing an incremental enrichment analysis (Methods, see Supplementary Data 4–**5**)  Supplementary Data 5 Gene ontologies of brain disorder risk genes based on cMAGMA
Genes (6): AGAP5, ARHGAP17, GPATCH3, LDB1, MED27, RPL7

Column: NIHMS1554664-supplement-Sup_DataSet_5.xlsx-GO_PD-Unnamed_240
Caption: top of the list by performing an incremental enrichment analysis (Methods, see Supplementary Data 4–**5**)  Supplementary Data 5 Gene ontologies of brain disorder risk genes based on cMAGMA
Genes (6): AGFG1, CD247, GSN, HMGN2, PDPK1, PMF1

Column: NIHMS1554664-supplement-Sup_DataSet_5.xlsx-GO_PD-Unnamed_241
Caption: top of the list by performing an incremental enrichment analysis (Methods, see Supplementary Data 4–**5**)  Supplementary Data 5 Gene ontologies of brain disorder risk genes based on cMAGMA
Genes (6): FCGR3A, FOXH1, H3C14, RALGAPA1, RPL7A, TOM1L1

Column: NIHMS1554664-supplement-Sup_DataSet_5.xlsx-GO_PD-Unnamed_242
Caption: top of the list by performing an incremental enrichment analysis (Methods, see Supplementary Data 4–**5**)  Supplementary Data 5 Gene ontologies of brain disorder risk genes based on cMAGMA
Genes (6): H3C15, PCP2, PLPP4, RSU1, SGSM2, SRSF2

Column: NIHMS1554664-supplement-Sup_DataSet_5.xlsx-GO_PD-Unnamed_243
Caption: top of the list by performing an incremental enrichment analysis (Methods, see Supplementary Data 4–**5**)  Supplementary Data 5 Gene ontologies of brain disorder risk genes based on cMAGMA
Genes (6): ARHGDIA, CAPN5, LIME1, MBD5, RIN1, ZNF653

Column: NIHMS1554664-supplement-Sup_DataSet_5.xlsx-GO_PD-Unnamed_244
Caption: top of the list by performing an incremental enrichment analysis (Methods, see Supplementary Data 4–**5**)  Supplementary Data 5 Gene ontologies of brain disorder risk genes based on cMAGMA
Genes (6): ARHGAP1, E2F4, MUC12, PAK1, TAF6L, TBCD

Column: NIHMS1554664-supplement-Sup_DataSet_5.xlsx-GO_PD-Unnamed_245
Caption: top of the list by performing an incremental enrichment analysis (Methods, see Supplementary Data 4–**5**)  Supplementary Data 5 Gene ontologies of brain disorder risk genes based on cMAGMA
Genes (6): CLEC6A, GMEB1, HMGN1, RPS3, RPTOR, TBC1D10C

Column: NIHMS1554664-supplement-Sup_DataSet_5.xlsx-GO_PD-Unnamed_246
Caption: top of the list by performing an incremental enrichment analysis (Methods, see Supplementary Data 4–**5**)  Supplementary Data 5 Gene ontologies of brain disorder risk genes based on cMAGMA
Genes (6): DNMT3L, HYOU1, NRAS, RABEP2, SKOR2, WNT4

Column: NIHMS1554664-supplement-Sup_DataSet_5.xlsx-GO_PD-Unnamed_247
Caption: top of the list by performing an incremental enrichment analysis (Methods, see Supplementary Data 4–**5**)  Supplementary Data 5 Gene ontologies of brain disorder risk genes based on cMAGMA
Genes (6): APP, CHUK, ITGB1, MYSM1, RIC8A, ZGLP1

Column: NIHMS1554664-supplement-Sup_DataSet_5.xlsx-GO_PD-Unnamed_248
Caption: top of the list by performing an incremental enrichment analysis (Methods, see Supplementary Data 4–**5**)  Supplementary Data 5 Gene ontologies of brain disorder risk genes based on cMAGMA
Genes (6): ALS2CL, DIXDC1, EBF2, LAT, SAE1, ZNF281

Column: NIHMS1554664-supplement-Sup_DataSet_5.xlsx-GO_PD-Unnamed_249
Caption: top of the list by performing an incremental enrichment analysis (Methods, see Supplementary Data 4–**5**)  Supplementary Data 5 Gene ontologies of brain disorder risk genes based on cMAGMA
Genes (6): ELMOD2, NCKIPSD, NEUROD1, NLRP12, STPG4, TWF1

Column: NIHMS1554664-supplement-Sup_DataSet_5.xlsx-GO_PD-Unnamed_250
Caption: top of the list by performing an incremental enrichment analysis (Methods, see Supplementary Data 4–**5**)  Supplementary Data 5 Gene ontologies of brain disorder risk genes based on cMAGMA
Genes (6): ADAM17, CDC42EP4, CENPS-CORT, EVI5L, MUC5AC, PBXIP1

Column: NIHMS1554664-supplement-Sup_DataSet_5.xlsx-GO_PD-Unnamed_251
Caption: top of the list by performing an incremental enrichment analysis (Methods, see Supplementary Data 4–**5**)  Supplementary Data 5 Gene ontologies of brain disorder risk genes based on cMAGMA
Genes (5): ARHGAP45, ARHGEF19, DST, ELF3, PPP3R1

Column: NIHMS1554664-supplement-Sup_DataSet_5.xlsx-GO_PD-Unnamed_252
Caption: top of the list by performing an incremental enrichment analysis (Methods, see Supplementary Data 4–**5**)  Supplementary Data 5 Gene ontologies of brain disorder risk genes based on cMAGMA
Genes (5): ARL14EP, BCL10, RGS6, RYBP, USP17L2

Column: NIHMS1554664-supplement-Sup_DataSet_5.xlsx-GO_PD-Unnamed_253
Caption: top of the list by performing an incremental enrichment analysis (Methods, see Supplementary Data 4–**5**)  Supplementary Data 5 Gene ontologies of brain disorder risk genes based on cMAGMA
Genes (5): ADAP2, AZIN2, HEYL, NFAM1, TADA1

Column: NIHMS1554664-supplement-Sup_DataSet_5.xlsx-GO_PD-Unnamed_254
Caption: top of the list by performing an incremental enrichment analysis (Methods, see Supplementary Data 4–**5**)  Supplementary Data 5 Gene ontologies of brain disorder risk genes based on cMAGMA
Genes (5): ATP1B1, GJA1, IRGM, RASA3, SFMBT1

Column: NIHMS1554664-supplement-Sup_DataSet_5.xlsx-GO_PD-Unnamed_255
Caption: top of the list by performing an incremental enrichment analysis (Methods, see Supplementary Data 4–**5**)  Supplementary Data 5 Gene ontologies of brain disorder risk genes based on cMAGMA
Genes (5): ARHGAP30, DAB2, HAND2, RGS5, TLR9

Column: NIHMS1554664-supplement-Sup_DataSet_5.xlsx-GO_PD-Unnamed_256
Caption: top of the list by performing an incremental enrichment analysis (Methods, see Supplementary Data 4–**5**)  Supplementary Data 5 Gene ontologies of brain disorder risk genes based on cMAGMA
Genes (5): ANKRA2, BCR, LILRA4, RGS16, THY1

Column: NIHMS1554664-supplement-Sup_DataSet_5.xlsx-GO_PD-Unnamed_257
Caption: top of the list by performing an incremental enrichment analysis (Methods, see Supplementary Data 4–**5**)  Supplementary Data 5 Gene ontologies of brain disorder risk genes based on cMAGMA
Genes (5): ARF1, ARPC1A, C15orf62, CITED2, PGM5

Column: NIHMS1554664-supplement-Sup_DataSet_5.xlsx-GO_PD-Unnamed_258
Caption: top of the list by performing an incremental enrichment analysis (Methods, see Supplementary Data 4–**5**)  Supplementary Data 5 Gene ontologies of brain disorder risk genes based on cMAGMA
Genes (5): CALM2, ENAH, RALGAPA2, SAP30L, TICAM2

Column: NIHMS1554664-supplement-Sup_DataSet_5.xlsx-GO_PD-Unnamed_259
Caption: top of the list by performing an incremental enrichment analysis (Methods, see Supplementary Data 4–**5**)  Supplementary Data 5 Gene ontologies of brain disorder risk genes based on cMAGMA
Genes (5): ETAA1, LRRK2, SORBS2, SOX17, UBE2V1

Column: NIHMS1554664-supplement-Sup_DataSet_5.xlsx-GO_PD-Unnamed_260
Caption: top of the list by performing an incremental enrichment analysis (Methods, see Supplementary Data 4–**5**)  Supplementary Data 5 Gene ontologies of brain disorder risk genes based on cMAGMA
Genes (5): IGLL5, MED30, RPL30, STXBP5L, TBC1D28

Column: NIHMS1554664-supplement-Sup_DataSet_5.xlsx-GO_PD-Unnamed_261
Caption: top of the list by performing an incremental enrichment analysis (Methods, see Supplementary Data 4–**5**)  Supplementary Data 5 Gene ontologies of brain disorder risk genes based on cMAGMA
Genes (5): CLEC12B, DGKQ, GTF2A1, MMP14, SRGAP3

Column: NIHMS1554664-supplement-Sup_DataSet_4.xlsx-GO_ADHD_FB-intersection
Caption: at the top of the list by performing an incremental enrichment analysis (Methods, see **Supplementary Data 4**)  Supplementary Data 4 Gene ontologies of brain disorder risk genes based on fetal and adult brain H-MAGMA
Genes (168): ABCB4, ABCC8, ACP3, AGK, AK2, ALS2, ANAPC4, ANK1, ARF5, ARID4A, ATP2B1, ATP6V0B, AURKA, BAD, BAIAP2L1, BAIAP3, BID, BRCA1, CACNA1G, CACNG4, CALCR, CAMKK1, CAPN3, CASP10, CC2D2A, CD38, CDC20, CDC45, CELF4, CELSR3, CENPQ, CFAP20, CFH, CFLAR, CFTR, CLK1, CNGB1, COPZ2, CTDP1, CTNNA1, CYP26B1, DDX11, DLX6, DNAJC25, DNM1, DOCK2, DPM1, DRD4, ELOVL1, EPHA3, ERCC1, ERCC8, EXTL3, FBXO7, FGFR2, FGR, FKBP4, FLT4, FUCA2, FYN, FZR1, GAB2, GCLC, GTF2IRD1, GUCA1A, HOXA11, HRH3, HSPB6, IBTK, IFT88, IGF1, IL23A, ISL1, ITGA3, KDM1A, KDM4A, KMT2E, KRIT1, LAP3, LASP1, LIN28A, M6PR, MAD1L1, MAN2B2, MAP4, MARCO, MATK, MAVS, MEF2C, MRE11, MYBPC2, MYH13, MYO9A, MYOC, MYOM2, NAV3, NCK2, NDUFAF7, NFKB1, NFYA, NNAT, NOP58, NOS2, NR1H4, NRXN2, NRXN3, NTN1, OPRK1, OXCT1, PAF1, PAX6, PDE4A, PDE4C, PDE8A, PDK4, PKD1, PLXND1, PNKP, PPP1R12A, PRKACA, PRKAR2B, RALA, RANBP9, RASGRF1, RBL1, RBM5, RECQL, REV3L, RFX3, RHOA, ROGDI, RORA, RPS20, RPS6KA5, SCN4A, SEMA3F, SIRT2, SLC17A7, SLC22A16, SLC35H1, SLC9B1, SNAI2, SOX8, SREBF1, STRAP, STXBP3, SUN2, TAC1, TGFBR3, TIE1, TNFRSF1B, TOLLIP, TP73, TRAPPC3, TSG101, TSR3, UBE2K, UFL1, UPF1, USH1C, USP28, VIM, VPS35, VPS41, WDR37, WNT16, XRN2, XYLT2

Column: NIHMS1554664-supplement-Sup_DataSet_4.xlsx-GO_ADHD_FB-Unnamed_10
Genes (195): AASS, ABL1, ADCY2, ADGRF5, ADIPOR2, ANAPC4, ANK1, AP2B1, ARHGEF4, ATXN7L3, AURKA, B3GAT2, BCAR1, BID, BMP7, BRCA1, CALCR, CAPN3, CASP8, CD38, CD74, CD83, CDC23, CDC42, CDK6, CDKL3, CFHR2, CFLAR, CHMP2B, CHRNA1, CIAPIN1, CLK1, CNGB1, COL19A1, CPS1, CREBBP, CRMP1, CROCC, CRY1, CTDP1, CUL7, CYP26B1, CYP51A1, DLG1, DNM1, DPEP1, DPH2, DSG2, EED, EHD3, ELOA, EPHA3, EPHA8, ERBB3, ERCC8, ERI1, EZR, FBXW7, FGFR1, FGFR2, FKBP1A, FLRT1, FOXC1, FYN, GCLM, GNA11, GNA15, GNB1, GRID2, HACD3, HDAC4, HERPUD1, HOXA11, HSPB1, IFT80, IGF1, KDM1A, KITLG, LAMA3, LARS2, LASP1, LATS1, LCP2, LHX6, LMO3, M6PR, MAN2B1, MAP2K4, MAP4, MATK, MAVS, MEF2C, MFNG, MMP25, MRE11, MSR1, MTMR7, MVP, MYBPC2, MYLIP, MYO9A, MYOC, MYOM2, NDST1, NECAB2, NEDD4L, NFKB1, NPFFR2, NR1H3, NR1H4, NSF, NUCKS1, NUP160, OPRD1, OPRM1, PAX6, PAX7, PDE10A, PDE4A, PEX3, PHF12, PIK3R3, PKD1, PLXNA2, POLA2, POLR2F, POLR2J, POLR3B, PRKACA, PRKAR2B, PRKCQ, PRMT5, PROM1, PRTFDC1, RAD51, RALA, RC3H2, RFX3, RHBDF1, RHOA, RIPK2, RNF4, RPH3A, RPS20, RRP15, RSF1, RUNX3, SAMHD1, SARM1, SCN2A, SEC62, SGO1, SIRT2, SIRT4, SLC17A7, SLC1A3, SLC25A13, SLC36A1, SLC7A2, SLC8B1, SLC9B1, SLC9B2, SNAI2, SNX11, SOX8, SPDL1, SPI1, STAU2, SYT7, TAC1, TBXA2R, TEAD3, TEKT2, TFAP2B, TGFB2, THRAP3, TIE1, TNFRSF1A, UFL1, UPF1, UPP2, UQCRC1, USH1C, VAMP3, VIM, VRK2, WDR3, WIPI1, WIZ, WNT7A, XCL1, XRCC1, XRN2, YBX1, ZC3H3

Column: NIHMS1554664-supplement-Sup_DataSet_4.xlsx-GO_ADHD_FB-Unnamed_11
Genes (213): ABCC8, ABHD12, ABL1, ADD2, AP2B1, AP2S1, ARHGAP33, ARHGEF7, ARID4A, ATP2B4, BCLAF1, BMP7, BRCA1, BSN, CACNA1G, CACNG4, CAPN3, CASP8, CDC20, CDC23, CDC42, CDC45, CDH1, CDK13, CDK5, CEACAM6, CEACAM7, CHMP4B, CHPF2, CHRNA1, CNOT2, COL9A2, CPS1, CRTC2, CRY1, CTDP1, CTNNA1, CUL3, DAGLA, DDX17, DDX5, DERA, DHX33, DICER1, DNM1, DPEP1, DRD4, EDN1, EHD3, EIF4B, EML1, ERBB3, FBXW7, FGFR2, FGFR3, FKBP4, FOXC1, FOXP1, FUZ, FYN, FZR1, GATB, GCFC2, GCLM, GIPR, GNAI2, GNAI3, GNAT1, GPRC5A, GRIK5, GTPBP1, HCN1, HDAC4, HEXB, HIRA, HMGA2, HOXA11, HRH2, HSPA5, HYAL1, IFT25, IGF1, ISL1, ITGA2B, JMJD6, KALRN, KAT2B, KAT5, KDM1A, KDM2B, KITLG, KMT2E, KPNA6, LARS2, LIMCH1, LRP2, LRRC4, MADD, MANBA, MAP4, MARK4, MAU2, MCM2, MCUB, MECOM, MEF2C, MEOX1, MIEF1, MKS1, MUL1, MYBPC2, MYH13, MYL9, MYOC, MYOM1, NCK2, NCOA1, NEDD4, NOP58, NR1H3, NR1H4, NRCAM, NRP1, NUCKS1, NUFIP1, OXCT1, PAF1, PARK7, PAX6, PAX7, PDE4C, PDE8B, PES1, PFKM, PIGQ, PIK3CB, PKP2, PLAUR, PMS1, POFUT1, POLA2, POU2F2, PPARGC1A, PPM1A, PRKAA1, PRKACA, PRKAG2, PRKCQ, PTHLH, PTPN23, PTPRC, PYCARD, RAD51, RAPGEF4, RASGRF1, RB1CC1, REST, RGS8, RGS9, RHOA, RIGI, ROPN1, RPH3A, RPL32, RPL6, RRAGD, RWDD1, SCN2A, SEMA5A, SERPINB3, SH3BP2, SIRT1, SLC22A16, SLC25A20, SLC27A5, SLC4A1, SLC7A11, SLC8A3, SLC9A1, SLC9B2, SMG6, SNAI2, SOX8, SSH1, SYDE1, TAB2, TEKT2, TESK2, TFAP2B, TGFB2, THOC3, THRAP3, TIE1, TIMM13, TNC, TNFRSF1B, TNFSF8, TNIP3, TRHDE, TSG101, TTLL1, TUSC2, USH1C, USP10, VAMP3, VIM, WNT7A, WNT8A, YBX2, ZDHHC6, ZFYVE16, ZNF106, ZNHIT1

Column: NIHMS1554664-supplement-Sup_DataSet_4.xlsx-GO_ADHD_FB-Unnamed_12
Genes (226): ABCD3, ABL1, ACAT1, ACP3, ADAMTS6, ADD2, ADORA2A, ADSS2, AGO2, ALX4, ANAPC15, ANK3, ANLN, ARHGEF5, ARHGEF7, ASPM, AXIN1, BID, BMERB1, BMP5, BMP7, CACNA2D2, CACNG4, CALCR, CAMK1G, CAMK2B, CASR, CAV1, CAV3, CBX5, CBX8, CD34, CD4, CD44, CDC27, CDC42, CDH10, CDK5, CDK5RAP1, CDK6, CDON, CELSR3, CEMIP, CENPA, CHRM3, CLEC4A, CLTCL1, COL16A1, COL23A1, CRLF1, CSF3, CSPG5, CTDP1, CX3CL1, CYFIP2, DAB2IP, DAGLA, DDX11, DDX5, DGKI, DHODH, DLG1, DNAH11, DNM1, DOT1L, DPEP1, DPP8, EFNB3, EHD3, EIF4B, ELAVL1, ELOA, ELP1, EPHA3, EPHA4, FARSB, FERMT2, FGF10, FGFR2, FOXC1, FOXH1, FUS, FYN, FZR1, GNB1, GRIK5, GSK3A, GUCA1B, HDAC4, HIPK2, HOOK2, HSP90AB1, HSPA5, HYAL2, IBTK, IFIH1, IFT74, IFT88, IGF1, IGSF9, ISL1, ITGA8, ITGB5, JAG1, JPH1, KAT2B, KPNA6, LATS1, LFNG, LUC7L, MAEA, MAG, MAN1A1, MARK4, MCOLN1, MEF2C, MET, MGST1, MICALL1, MKS1, MRE11, MVP, MYL2, MYO9A, NCK1, NCK2, NEDD4L, NFE2L1, NGF, NNAT, NOP14, NR4A3, NRP2, NRXN2, NSF, NUP160, OBSL1, PAF1, PAN2, PARK7, PDE10A, PDE4C, PDE4D, PDGFB, PDIA5, PIAS4, POLR2B, POLR3B, PPARGC1A, PPP2R3C, PRKAR1A, PRKAR2A, PRKCZ, PTPN3, RALA, RARB, RASSF1, RDX, RHOJ, RNASEL, RNASET2, RNF8, ROBO1, ROPN1B, RPS6KA2, RPS6KA4, SCN2A, SCN4A, SDK2, SEC23IP, SEC61A1, SFSWAP, SH3BP1, SLC17A7, SLC24A3, SLC25A13, SLC25A22, SLC6A20, SLF1, SMAD7, SMARCB1, SNAI2, SNU13, SOX8, SOX9, SPA17, SPATA13, SPI1, SPO11, SPRTN, SREBF1, STRADB, SUMO1, TAB2, TAC1, TAF2, TBC1D23, TFAP4, TFB1M, THRAP3, TNFRSF17, TNNC2, TOMM22, TP53BP1, TRAPPC6A, TSG101, TTLL1, TUBG2, TULP3, TYMP, UBA6, UBE2T, UFD1, USP28, USP4, VCAN, VCL, VPS28, WAC, WDFY1, WNT2, XCL1, XRCC1, ZC3H11A, ZC3H8, ZNF263

Column: NIHMS1554664-supplement-Sup_DataSet_4.xlsx-GO_ADHD_FB-Unnamed_13
Genes (229): ACOD1, ACVR1C, ADAMTS6, ADD1, ADORA1, AFF4, AKAP6, ANAPC15, AQR, ARL6, ARSA, ASPM, ATP6V0B, AURKA, BAIAP3, BAX, BMP4, C1QTNF3, CACNG4, CACTIN, CASP8, CAV2, CCM2L, CD44, CD74, CDC20, CDK11A, CDKN1B, CEBPA, CELF1, CENPA, CEP126, CHMP2B, CHMP6, CHN1, CIC, CLK1, CNGB1, CPLX1, CPS1, CRISP1, CTDP1, CUBN, CYC1, CYFIP2, DAB2IP, DDX1, DDX5, DERL2, DHODH, DHX29, DKK3, DLG1, DMPK, DNAH11, DNM1, DPEP1, DSCC1, DTNBP1, ELOVL7, EPHA8, EPHB2, EPN2, EPS15, ERCC2, ESR1, FBLN1, FBXO7, FGF9, FGFR2, FGFR3, FOXP2, FUT5, FUZ, FYN, GABARAPL2, GATB, GBF1, GCG, GNAO1, GPRC5A, GRK7, GRM2, GSK3A, GTPBP4, HDAC4, HEXB, HMGA2, HOXA5, HRH4, HSPA5, HYAL2, IFRD1, IFT27, IL20RB, IMPDH1, INAVA, KANK1, KAT2B, KCNC2, KCNK2, KCNQ1, KITLG, KMT2D, LIMCH1, LIN28A, LTBP1, MAN2A1, MAP2K1, MAP2K7, MAPK8IP1, MAPK8IP2, MAPRE3, MARK2, MARK4, MBD3, MBTD1, MCCC1, MCUB, MEF2C, METTL1, MIEF1, MIP, MMP2, MNAT1, MRC2, MRE11, MSH4, MYBPH, MYL2, MYO3B, MYOM2, NAALAD2, NAV3, NCAPH2, NCK1, NCK2, NCKAP1, NEDD4L, NEO1, NFKB1, NLN, NPC1L1, NR4A3, NRCAM, NSD2, NUCB1, NUP133, OPRD1, PACSIN2, PAX6, PAX7, PDCD2, PDE10A, PDE1A, PDE8B, PICK1, PIK3C2A, PIK3CA, PIK3CB, PIK3R1, PKD1, PMEPA1, PNPT1, POLQ, POU3F2, PPARGC1A, PPP2R5B, PRKACA, PRKCQ, PRKD1, PROM1, PSMC6, PTPN3, RAB27B, RAD51, RANBP3, RAPGEF2, RASGRF1, RHEB, RNF4, RNF40, ROBO2, RORA, RPA3, RPL11, RPL8, RPS6KA5, RUNX3, SCN3A, SCRIB, SEMA5A, SGCZ, SHANK1, SLC28A3, SLC45A4, SLC4A1, SLC6A9, SMARCB1, SNU13, SNX10, SOX6, SOX9, ST3GAL3, STAT1, SULT1E1, SYPL1, TAC1, TACR1, TBX21, TCTA, TEK, TEKT3, TGFBR1, THRAP3, THY1, TP73, TPR, TRPC7, TSPAN13, U2AF2, UBE2D3, UBN1, VAMP3, WIZ, WNT1, WNT8A, XRCC1, ZC3H3

Column: NIHMS1554664-supplement-Sup_DataSet_4.xlsx-GO_ADHD_FB-Unnamed_14
Genes (220): ABHD17B, ABL1, ADD1, AIMP2, ALX4, ANAPC1, ANP32B, AQR, ASNS, ATF4, ATG16L1, ATP2C1, ATP6V1D, BAIAP2L2, BAX, BBC3, BMERB1, BMP8B, BRCA1, CA2, CACNA1D, CAPG, CATSPER2, CCNT2, CD34, CDA, CDC20, CDC25A, CDC25B, CDC37, CDH3, CDK5, CDX1, CENPL, CHMP4B, COL19A1, COL7A1, CPEB3, CROT, CSDE1, CX3CL1, DAG1, DCT, DDX20, DKK1, DLG1, DNAH1, DNAH9, DNAJA1, DNAJC10, DNM1L, EDEM3, EDN1, EHD3, EIF2B3, EIF3B, ELMO2, EPHA8, ERBB3, EXOSC4, FABP3, FAP, FBLN1, FCER2, FGFR1, FGFR2, FOXC1, FOXP1, FOXP2, FSTL4, FTSJ3, FUT6, FYN, GNA11, GNAT1, GNB3, GRM7, GSK3A, GUCA1A, HAL, HDAC4, HGF, HOXA9, HTR1B, HYAL3, IBTK, IFT52, ITGA2, ITGA8, JMJD6, KAT2B, KCNC2, KCNQ1, KIF16B, KIF1B, KMT5B, LIN28A, LRRTM1, LSG1, LTBP1, LTK, MACROH2A1, MAP2K7, MAP4K3, MAPK8IP2, MAPKAPK5, MAPRE3, MARCHF5, MEF2C, MEN1, METTL13, MIP, MKKS, MKS1, MLH1, MLXIPL, MRE11, MRGBP, MVB12B, MYBPH, MYH11, MYH7B, MYL3, MYOC, NCF1, NCKAP1, NCKAP1L, NDC1, NDST1, NFATC3, NFKB1, NOP56, NOTCH2, NPC1L1, NR1H3, NR4A3, NR5A1, NRG3, NRXN2, NRXN3, NSUN2, NTN1, OAS1, P2RY12, PAF1, PAK1, PCDH12, PCLO, PDE1B, PDE4D, PDE8B, PDGFB, PDLIM1, PEX3, PGLYRP3, PGR, PHF23, PICALM, PIDD1, PIK3CB, PLAUR, POGZ, POLR2B, POLR3E, PPARGC1A, PPP2R3C, PRKAR2A, PRPF19, PTK7, PTPN11, PTPN22, PTPRN, RAD51AP1, RAP1A, RHOA, RIPK2, RNASET2, RPGRIP1, RPL29, RPS6KA5, RPS6KB1, SH3BP2, SH3YL1, SIRT2, SIX1, SLA2, SLC17A7, SLC18A1, SLC25A22, SLC27A4, SLC28A3, SLC2A3, SLC7A9, SMG6, SNW1, SOX6, SRF, SRP19, STX11, SUMO1, TFAP2B, TGFBR1, TGFBR3, TNFAIP1, TNNT1, TRIM37, TRIP11, TRIT1, TSG101, TWIST1, UMPS, UST, VCAN, WIPF3, WIPI1, XRCC5, XRN2, ZC3H10, ZCCHC8, ZNF304
